Gene lists read by software from the paper's tables and supplementary files (Rummagene). Names were converted to human gene symbols, whatever the organism studied; row order is not kept.

Genes (369): AAGAB, ACACB, ACP2, ADA2, ADAT2, ADISSP, AFF3, AIFM2, ALDH2, ALG1L2, ALPK2, AMH, ANAPC4, ANGEL1, ANK3, ANKK1, ANO5, APPL2, ARHGAP31, ARMH2, ARPC3, ARRB2, ASAH1, ASB7, ATP23, ATPAF2, BACE2, BBIP1, BBS1, BCAS3, BCKDHA, BFSP1, BMPR2, BPI, C17orf75, CA6, CAMKMT, CAMTA2, CAPN1, CARD14, CASP1, CASP7, CASP8, CC2D2A, CCDC180, CCDC97, CD300LD, CD320, CD9, CDC42BPG, CDCA4, CDK2AP1, CDKN3, CEACAM4, CEP19, CERKL, CHD9, CLEC2L, CLEC4G, CLMN, CLP1, CNNM2, CNOT6, COL9A2, COMMD10, COMMD5, COPA, COQ7, CORO1C, COX8A, CPEB2, CPLANE2, CTSZ, DCAF4, DCAF8, DDT, DEAF1, DENND3, DICER1, DNAAF5, DNAJC3, DOCK2, DOCK6, DPP7, DPYSL4, DRC4, DUSP16, EBPL, EEFSEC, ELP2, EMC1, EMID1, EMILIN1, ENG, ENOSF1, EPSTI1, ERCC6L2, ERI1, ERP27, EVA1C, F5, FAABTP, FAM168A, FAM209A, FAM216A, FAU, FBH1, FBXL4, FBXO42, FES, FHL2, FLACC1, FPGS, FTO, GAB2, GARIN1A, GCSAM, GGH, GGPS1, GMPPB, GOT2, GPN2, GPN3, GRB2, GSDMD, GTF2I, GTF2IRD2, HEMK1, HMGN1, HMGXB3, HNRNPUL1, HS3ST3B1, HSD17B1, HSD17B4, HTRA2, HYCC1, ID1, IFI27L1, IFI27L2, IFNAR1, IFNAR2, IMPG2, INAVA, INO80B, INTS1, INTS12, IRAG2, ITGA4, KCNN4, KDM7A, KL, KLHL5, LBX2, LCLAT1, LDAF1, LGALS9C, LINS1, LMF1, LMNTD2, LRRC75A, LSS, LZTFL1, MAN1B1, MAN1C1, MAN2A1, MAP3K12, MAPK8, MCHR1, ME3, MED27, MFNG, MIA2, MICALL2, MIER2, MIF, MIF4GD, MIS12, MKRN2, MLEC, MNDA, MON1B, MPRIP, MROH8, MRPS6, MTFP1, MTX2, NARS2, NCF1, NCSTN, NDEL1, NDRG3, NDUFB9, NEDD1, NEK11, NMB, NME8, NPEPPS, NPPA, NR2F6, NSA2, NSUN4, NSUN7, NUAK2, NUCKS1, NUDT2, NUDT3, NUP54, NUTM2A, NUTM2B, OGFRL1, P3H1, PABIR1, PAK2, PARP11, PARP8, PCDH1, PCM1, PCSK5, PDHB, PDLIM7, PELI3, PGAP3, PHGDH, PI16, PIEZO1, PIGM, PIGX, PLEKHA8, PLIN3, PLXDC1, PM20D1, PNKD, PNMT, POM121C, POP5, PPIB, PPP2R2D, PPP3CA, PPT1, PRKAB1, PRORP, PROSER2, PRR12, PRR5L, PRRG4, PSMB3, PSTPIP1, PTPRM, PUS7, RAB11A, RAB29, RALGAPA2, RASSF3, RBM15B, RERE, RESF1, RETREG3, RFX5, RIBC2, RIPOR2, RMDN2, RNF141, RNFT1, RPE, RPH3A, RPL10A, RPL8, RPS10, RPS6KB1, RPS8, RTCA, RUNDC3A, SACK1A, SAMHD1, SARS2, SCFD1, SCGB3A1, SELENOI, SELP, SEMA4A, SENP6, SENP7, SH2D3C, SH3TC2, SIN3B, SIPA1L1, SIRPD, SLC13A4, SLC22A4, SLC22A5, SLC25A39, SLC39A6, SLC41A1, SLC41A3, SLC4A8, SLCO4C1, SMAD2, SMCR8, SNRPF, SNX19, SOCS5, SPINT1, SRPK2, SRXN1, SSBP4, ST13, STK32C, STK4, STT3B, STYXL1, SUMO1, SYNGR1, TACC1, TAS2R5, TBC1D3D, TBC1D3L, TBL2, TCF12, TFG, TFPI, TGFBR1, TM2D2, TMEM158, TMEM86A, TMTC1, TMX1, TNFRSF10A, TP53INP1, TRIM9, TRMT10B, TSHZ3, TTC16, TTC9, TTC9C, TTLL12, TUBB2B, TUBGCP3, TXNRD2, TYW1B, TYW2, UBE2Q2, UFL1, VASH1, VPS13A, WASHC4, WBP1, WBP1L, WIPI2, WNT4, XPNPEP3, ZBTB38, ZC3H18, ZCCHC14, ZCCHC4, ZDHHC5, ZFYVE1, ZNF180, ZNF217, ZNF263, ZNF276, ZNF28, ZNF283, ZNF34, ZNF517, ZNF577, ZNF649, ZNF652, ZNF74, ZNF786
Column: PUL2-15-e70219-s006.xlsx-Sheet1-Unnamed_2

Genes (50): ACACB, ACP2, ADA2, ANGEL1, ANO5, BFSP1, CA6, CAMKMT, CD320, CLMN, COMMD10, EVA1C, FAM216A, FBH1, FES, GCSAM, GGPS1, GPN3, HSD17B4, IFI27L2, ITGA4, MAN2A1, ME3, NARS2, NCSTN, NMB, NSA2, NUCKS1, NUP54, PM20D1, PPP2R2D, RALGAPA2, RIPOR2, RNFT1, RPH3A, RPL10A, RUNDC3A, SEMA4A, SENP6, SENP7, SIN3B, SLC13A4, SLC22A4, SYNGR1, TMEM158, TNFRSF10A, TTLL12, UBE2Q2, VASH1, ZNF652
Column: PUL2-15-e70219-s008.docx-0-id_exposure; PUL2-15-e70219-s008.docx-0-exposure

Paper: PMC12673163
